Paper: PMC11965555
Gene lists read by software from the paper's tables and supplementary files (Rummagene). Names were converted to human gene symbols, whatever the organism studied; row order is not kept.

Column: 43856_2025_739_MOESM7_ESM.csv--UCSC_RefGene_Name
Genes (2029): A2M A2ML1 ABCA13 ABCC2 ABCC8 ABCD2 ABHD14A ABHD16A ABHD17C ABHD6 ACACB ACADS ACKR5 ACMSD ACRBP ACTBL2 ACTL9 ACTN2 ACTR3 ACTR3C ADAM18 ADAM19 ADAM21 ADAM7 ADAMTS10 ADAMTS12 ADAMTS16 ADAMTS17 ADAMTS18 ADAMTS6 ADAMTSL5 ADAP1 ADAR ADARB2 ADCK5 ADCY2 ADCYAP1R1 ADGRB1 ADGRB3 ADGRD1 ADGRE3 ADGRG7 ADGRL3 ADIPOQ ADIRF ADM ADNP2 ADORA2A AGAP3 AGBL1 AGBL4 AGPAT4 AGXT AHR AHRR AHSP AK9 AKAP8 AKR1B1 AKR1D1 AKR7A2 ALB ALCAM ALDOA ALK ALLC ALPI ALPL ALX4 AMDHD1 AMOTL1 AMTN ANGPT1 ANGPT4 ANK1 ANKDD1A ANKFN1 ANKH ANKRD11 ANKRD13A ANKRD23 ANKRD30B ANKRD30BL ANKRD44 ANKRD55 ANKRD6 ANKRD7 ANKS1B ANO10 ANO3 ANO7 ANO8 ANO9 ANTXR1 ANTXRL ANXA2R AOAH AOPEP AOX1 AP2A2 AP3B2 AP5Z1 APBB1IP APCDD1L APOB APOBEC3A APPL1 ARAP2 ARHGAP18 ARHGAP22 ARHGAP23 ARHGAP35 ARHGAP40 ARHGAP44 ARHGEF10 ARHGEF15 ARHGEF16 ARHGEF28 ARHGEF3 ARL11 ARL8A ARMC2 ARMC3 ARMH4 ARPC1A ARPP21 ASAP1 ASB1 ASCC1 ASCL4 ASIC2 ASPRV1 ASPSCR1 ASTN1 ATAT1 ATF2 ATF6 ATF7IP ATOH7 ATP10B ATP10D ATP13A4 ATP13A5 ATP1A2 ATP4A ATP4B ATP6V1B2 ATP8A2 AVIL AXIN2 B3GALT1 B3GLCT B3GNT7 B4GALT6 B9D1 BBLN BCAR3 BCAT1 BCL9L BFSP2 BHLHA15 BHLHE22 BICRAL BLK BMAL2 BMP10 BMP6 BMPER BNC2 BPIFB2 BPIFB3 BRD1 BRSK1 BSN BSX BTBD18 BTBD19 BTBD2 BTBD7 BTNL2 C10orf53 C10orf67 C10orf90 C11orf42 C11orf91 C16orf78 C16orf90 C17orf67 C1QA C1QTNF2 C1QTNF9 C1orf21 C2orf80 C3orf22 C4BPA C4orf50 C4orf51 C6orf118 C6orf132 C8orf34 C9orf50 CABLES1 CABLES2 CABP5 CACNA1B CACNA1E CACNA2D3 CACNG2 CACNG4 CALCB CALML6 CAMK4 CAMP CAMSAP1 CAMTA1 CAPN10 CAPN13 CAPN14 CAPN15 CAPN5 CARD11 CARMIL1 CASKIN1 CASP12 CASP14 CASR CBLN1 CBLN2 CBLN4 CBR4 CCDC167 CCDC17 CCDC175 CCDC3 CCDC30 CCDC57 CCDC70 CCDC78 CCDC85C CCDC88C CCDC93 CCL18 CCL24 CCL28 CCL5 CCL8 CCN1 CCNH CCNJL CCNY CCR4 CCSER1 CD19 CD200R1L CD28 CD300C CD300LB CD48 CD5 CD5L CD6 CD8A CDC14C CDC42EP3 CDH1 CDH12 CDH22 CDH3 CDH4 CDH8 CDHR4 CDK15 CDK5R2 CDK9 CDKAL1 CDRT4 CEACAM18 CEACAM5 CEACAM6 CEACAM8 CELF2 CELSR1 CEP350 CERS4 CFAP107 CFAP20DC CFAP74 CFAP77 CFAP90 CFAP97D1 CFB CFHR5 CGB5 CGN CHCHD6 CHD1L CHD5 CHIT1 CHL1 CHMP2B CHMP4B CHN2 CHODL CHRDL2 CHRM3 CHRM4 CHRNA4 CHRNA7 CHRNB1 CHRND CHST11 CHST15 CHST3 CHST9 CIT CKM CKMT1B CLCN1 CLDN11 CLDN14 CLDN17 CLDN8 CLEC4E CLIP3 CLNK CLRN3 CLSTN2 CLYBL CMC2 CMIP CNGB3 CNIH2 CNIH3 CNNM4 CNR2 CNTN4 CNTN6 CNTNAP2 CNTNAP5 COA1 COBL COG7 COL16A1 COL18A1 COL19A1 COL20A1 COL22A1 COL23A1 COL24A1 COL27A1 COL4A2 COL5A1 COL6A1 COL6A6 COLEC10 COLGALT1 COLGALT2 COPRS COTL1 COX7B2 CP CPAP CPEB1 CPEB3 CPED1 CPLX1 CRACD CRB1 CREB5 CRHBP CRIM1 CRNN CRYBB3 CRYL1 CSMD1 CSPG4 CSPG5 CST9L CTHRC1 CTNND2 CTPS1 CTRC CTSF CTSG CTSK CTTNBP2 CTXN2 CUL1 CUX2 CXCL13 CXCL14 CXCR1 CYBA CYP11B2 CYP1A1 CYP1A2 CYP2C19 CYP2C9 CYP2E1 CYP2F1 CYP39A1 CYP4A11 CYP4Z1 CYRIA CYTL1 DAAM1 DAB1 DACT2 DAP DAPK1 DARS1 DAW1 DBX1 DCAF5 DCBLD2 DCC DCD DCDC2 DCHS2 DCK DCLK1 DCP2 DCPS DCSTAMP DCUN1D3 DDA1 DDAH2 DDC DEAF1 DEFA4 DEFB118 DEFB123 DEFB131A DEFB135 DENND2D DENND3 DENND5A DIP2B DIP2C DISP3 DLC1 DLG2 DLGAP2 DLGAP4 DLK1 DLL4 DLX2 DLX3 DMTN DNAAF5 DNAH10 DNAH17 DNAH2 DNAH3 DNAH5 DNAH7 DNAH9 DNAJB14 DNAJB6 DNAJC15 DNAJC6 DNALI1 DNHD1 DOCK2 DOCK3 DOCK5 DOCK6 DOK6 DOT1L DPF3 DPH1 DPM2 DPP10 DPP6 DPPA3 DPPA5 DPRX DPT DPY19L3 DPYD DRC11 DRC5 DRGX DSCAM DSCAML1 DSG1 DTHD1 DTWD2 DUSP28 DUSP5 DUSP7 DUXA DVL3 DYNAP DYNC1H1 DYNC2I1 DYTN EBF1 EBF3 EBF4 EDDM3B EDEM1 EDF1 EDIL3 EDNRB EEF2 EFCAB11 EFCAB8 EFEMP2 EFHC1 EFNA2 EFNA5 EFR3B EGFL8 EGFLAM EHMT1 ELAVL4 ELK3 ELMO1 ELOC ELOVL2 EMID1 EML6 EMP2 EN1 ENPP6 ENPP7 ENTHD1 ENTPD1 ENTPD7 ENTREP2 EPAS1 EPB41L4A EPB41L5 EPDR1 EPHA2 EPHA7 EPHB4 EPHB6 EPS15 EPS8 EPS8L2 ERC2 ERCC4 ERGIC1 ERICH3 ERICH6B ERP27 ESRP2 ESRRG EVPL EVX2 EXD2 EXD3 EXT1 EXTL1 F2RL1 FABP1 FABP4 FABP9 FAM131A FAM135B FAM163A FAM171A1 FAM171B FAM174A FAM174B FAM177B FAM184B FAM193A FAM194C FAM20C FAM3D FAM53A FAM53B FAM78B FAM81B FAN1 FANK1 FAT1 FAT2 FAT3 FBLL1 FBRSL1 FBXL17 FBXL18 FBXO36 FBXO41 FCGBP FCRL3 FCRL5 FER1L5 FETUB FGD5 FGF14 FGFRL1 FGR FHAD1 FLOT1 FLRT2 FMN1 FMNL1 FMNL2 FNBP1 FNDC11 FOSL1 FOXE3 FOXF1 FOXI3 FOXK1 FOXO1 FOXP1 FPR1 FPR3 FREM2 FRK FRMD1 FRMD3 FRMD4A FRMD4B FSCN1 FSTL4 FTMT FTO FXYD6 FZD3 FZR1 GABBR2 GABRA6 GABRG3 GABRP GABRR1 GADD45GIP1 GAK GALNS GALNT10 GALNT14 GALNT17 GALNT18 GALNT2 GALNT6 GALNT9 GALNTL6 GALR3 GAN GAS2L2 GAS7 GATA4 GATA6 GATAD1 GBF1 GC GCM2 GCSAML GDF10 GDPD4 GFAP GFRAL GIMAP5 GIMAP7 GIMAP8 GJA1 GJA3 GJC2 GK2 GLB1L2 GLB1L3 GLI2 GLIS2 GLIS3 GLP2R GLT8D2 GMDS GMFG GNB3 GNG12 GNG7 GNG8 GNL1 GOLGA3 GPC5 GPC6 GPR132 GPR139 GPR141 GPR142 GPR148 GPR39 GPR88 GPRIN2 GPRIN3 GPSM1 GPT GPX6 GRAMD4 GRB14 GREB1 GRHL2 GRID1 GRID2 GRIK3 GRIK4 GRIK5 GRIN2B GRIP1 GRK2 GRK5 GRM3 GRM4 GRM6 GRM8 GRTP1 GRXCR1 GRXCR2 GSR GSTO1 GSTO2 GTF2E1 GTF3C1 GTPBP4 GUCA2A GUCA2B GUCY1A2 GUSB GYPA GZMB GZMH H3C6 HAL HAMP HAVCR2 HCK HCN1 HCN4 HDAC4 HEBP2 HECW1 HEG1 HHIP HIBADH HIP1R HIVEP2 HK3 HKDC1 HLA-DMB HLA-DOA HLA-DOB HLA-DQA2 HLA-DQB1 HLA-DQB2 HLA-DRA HLA-DRB1 HLCS HLF HLX HMSD HORMAD1 HOXB3 HOXB4 HOXC11 HOXD10 HRG HRH1 HRH2 HS3ST1 HS3ST2 HS3ST4 HS6ST1 HSD17B2 HSD17B8 HSPA12A HSPA12B HSPA2 HSPB7 HTR1D HTR1E HTR3B IBTK IDNK IDO2 IFITM1 IFNGR1 IFT20 IGF1R IGF2BP3 IGFBP4 IGFBP5 IGFL1 IGFL3 IGFN1 IGSF21 IGSF22 IGSF9B IKBKE IKZF1 IL17A IL18R1 IL1B IL22 IL36A IL36B INA ING5 INPP5A INPP5E INSC INTS1 IPO5 IQCF5 IQGAP1 IQGAP2 IRF2 IRF6 IRGC IRS2 IRX4 ISM1 ITGA9 ITGAE ITGAX ITGB3 ITIH2 ITPKB ITPRID1 JADE2 JAK3 JAKMIP1 JAKMIP2 JAKMIP3 JCAD JOSD1 JPH1 JPH3 KANK2 KANK4 KATNAL2 KCNA2 KCNA6 KCNB2 KCNC3 KCND2 KCNH8 KCNIP3 KCNJ14 KCNJ5 KCNJ6 KCNK1 KCNK18 KCNK5 KCNK9 KCNN4 KCNQ1 KCNQ3 KCNS1 KCNT1 KCNT2 KCNV1 KCTD16 KDM3B KDM4B KHDRBS2 KIAA0513 KIAA0825 KIAA1217 KIAA1671 KIF26A KIF2B KIF6 KIR3DL1 KIR3DL3 KL KLF1 KLF12 KLF2 KLF4 KLHDC4 KLHL21 KLHL26 KLK13 KLK14 KLK6 KLK9 KLRC4 KNDC1 KPRP KRT1 KRT19 KRT27 KRT5 KRT6A KRT6C KRT7 KRT71 KRT73 KRTAP11-1 KRTAP13-1 KRTAP13-2 KRTAP13-3 KRTAP15-1 KRTAP19-1 KRTAP19-5 KRTAP2-1 KRTAP20-3 KRTAP20-4 KRTAP23-1 KRTAP24-1 KRTAP25-1 KRTAP4-11 KRTAP4-7 KRTAP5-7 KRTAP5-9 KRTAP6-3 KRTAP7-1 KRTAP8-1 KRTDAP KYNU L3MBTL4 LACRT LAMA1 LAMB1 LAMC1 LAMC3 LARP4B LBH LCE3D LCE6A LCP2 LDLRAD1 LELP1 LETM1 LGALS13 LGR4 LHCGR LHFPL4 LHX1 LIME1 LIN28B LINGO3 LIPI LMAN1L LMBRD1 LMF1 LMO7 LMTK1 LMX1A LMX1B LONRF2 LPA LRATD1 LRFN1 LRFN2 LRFN5 LRIT2 LRMDA LRP1 LRP1B LRP2 LRRC3B LRRC43 LRRC49 LRRC4C LRRC74A LRRK1 LRRN1 LRRTM4 LSAMP LSM12 LSM2 LSP1 LTBP2 LTBP4 LUZP2 LY6G5C LY6G6F LY86 LYPD5 LYSMD2 MACF1 MACROD1 MAGI2 MAL2 MAML1 MAML2 MAML3 MAP2K2 MAP2K6 MAP3K5 MAP3K9 MAP7 MAPK11 MAPK4 MARCHF1 MARK1 MAS1 MAS1L MASP1 MAST1 MAST3 MB21D2 MBD3 MBOAT2 MC2R MCAM MCF2L2 MCM2 MCM3AP MCPH1 MDFI MDGA1 MDGA2 MEAK7 MED13L MEGF10 MEGF11 MEGF6 MELK MEP1A METTL8 MEX3A MGAM MGAT4C MGMT MICA MICAL2 MICB MIF MINDY4 MIOX MISP MKX MMEL1 MMP15 MMP20 MMP26 MNAT1 MNDA MOB1B MPO MPP2 MPPED1 MPPED2 MRGPRD MRM3 MRPS10 MRPS14 MRPS23 MRPS28 MS4A8 MSANTD1 MTA1 MTHFD1L MTMR10 MTOR MTSS1 MTSS2 MTUS2 MUC2 MUC6 MUCL3 MUSTN1 MXRA8 MYBPC2 MYH10 MYH6 MYH7 MYH9 MYL10 MYLIP MYO15A MYO15B MYO16 MYO1E MYO1F MYO1H MYOD1 MYOM2 MYOM3 MYT1 MYT1L NAA11 NAALAD2 NADSYN1 NALF1 NAPG NAV2 NAV3 NBAS NCAN NCAPG2 NCLN NCMAP NCOA2 NCOA5 NCR2 NDN NDUFA10 NDUFA12 NDUFC2 NDUFS6 NEBL NECTIN4 NEFL NEIL3 NEK1 NEK7 NELFA NELFE NEURL1 NEURL3 NEUROD4 NFIB NFIX NFKBIA NFKBIE NGFR NIBAN1 NID1 NINJ2 NIPAL3 NKAIN2 NKAIN3 NKAIN4 NKD1 NKX6-1 NLK NLRC5 NLRP1 NLRP13 NLRP14 NLRP2 NLRP4 NLRP8 NME8 NMNAT3 NMUR2 NOC2L NODAL NOL10 NOP58 NOS1 NOS2 NOTCH1 NOTCH4 NOTO NOXA1 NPAS2 NPC1 NPEPPS NPFFR1 NPHP4 NPHS1 NPHS2 NPR1 NPY2R NPY5R NR2F1 NR5A1 NRG1 NRIP2 NRXN3 NSF NTM NTN1 NTSR2 NUDCD3 NUP210 NUP88 NUP93 NWD1 NXPE1 NXPE2 NYAP2 OBP2B OC90 OCA2 OCM2 ODAPH OLFM3 OLFM4 ONECUT3 OOEP OPCML OPRD1 OPRK1 OPRM1 OPRPN OR10G2 OR10G4 OR10H2 OR10K2 OR10P1 OR10T2 OR10Z1 OR11A1 OR11H4 OR12D3 OR13C3 OR14J1 OR1B1 OR1C1 OR1E2 OR1L3 OR1M1 OR2A12 OR2A2 OR2AE1 OR2AG2 OR2AT4 OR2C1 OR2F1 OR2G6 OR2H1 OR2M3 OR2M4 OR2M5 OR2T27 OR2T6 OR2W1 OR2Y1 OR3A2 OR4C12 OR4C45 OR4C6 OR4D1 OR4D10 OR4D11 OR4D5 OR4E2 OR4F5 OR4K1 OR51A2 OR51E1 OR51F1 OR51G1 OR51L1 OR51T1 OR52B2 OR52B4 OR52J3 OR52L1 OR52N2 OR52R1 OR56A4 OR5A2 OR5D18 OR6B2 OR6B3 OR6C2 OR6C74 OR6K2 OR6K3 OR6N2 OR7C1 OR7D4 OR7E24 OR8B2 OR8I2 OR8K3 OR8U8 OR9G4 ORMDL3 OTOL1 OTOP1 OTOP3 OTUD7B OVCH1 OVOL2 PACSIN1 PADI3 PAFAH1B1 PAG1 PALM3 PAPPA PAPPA2 PARD3 PARP4 PARP8 PARVA PARVB PATE4 PATL2 PAX6 PAX9 PBX4 PBXIP1 PCDH17 PCDHB13 PCDHB4 PCGF3 PCK1 PCP4 PCSK5 PDE3A PDE4D PDE6A PDE6H PDE7B PDHA2 PDIA4 PDK2 PDP2 PDZD7 PEAK3 PEBP4 PER1 PEX11G PEX6 PFKP PGBD5 PGBDF PGK2 PGLYRP3 PGLYRP4 PGM5 PGPEP1 PGR PHACTR1 PHACTR3 PHC3 PHGR1 PHLDA3 PHOX2B PIEZO1 PIEZO2 PIGL PIK3CD PIK3R4 PIK3R5 PIK3R6 PIP5K1B PIP5K1C PIRT PITHD1 PITX1 PKD1L1 PKDREJ PKNOX2 PLA2G2C PLAAT1 PLCB2 PLCB3 PLCG2 PLCH1 PLCH2 PLD4 PLD5 PLEK2 PLEKHA7 PLEKHG3 PLEKHG4B PLGRKT PLPP4 PLPPR1 PLSCR1 PLXDC2 PLXNA2 PLXNA4 PLXNB2 PLXND1 PMF1 PMM2 PMP2 PMPCA PNLIP PNLIPRP1 PNLIPRP3 PNPLA2 POGLUT3 POLDIP2 POLG2 POM121L12 PON1 POR POTEC POU2F2 POU2F3 PPARGC1B PPCDC PPDPF PPFIA2 PPFIA4 PPFIBP2 PPIG PPM1A PPM1H PPM1L PPP1R16B PPP1R1A PPP2R2A PPTC7 PRAG1 PRAM1 PRDM11 PRDM14 PRDM8 PRDX6 PREP PRG2 PRIMA1 PRKAG2 PRKCA PRKCE PRKCG PRKCZ PRKG1 PRKG2 PRLHR PRLR PRMT8 PROZ PRPF6 PRR15L PRR19 PRR5-ARHGAP8 PRRC2A PRSS1 PRSS33 PRSS55 PSMB7 PSMD4 PSMD8 PSMF1 PSORS1C1 PTCD2 PTCHD3 PTDSS2 PTGDR PTGDS PTGFRN PTH PTH2R PTK6 PTOV1 PTPN14 PTPRN PTPRR PTX4 PUM2 PURG PVALB PXDC1 QTGAL R3HDML RAB26 RAB37 RAB3GAP1 RAB40B RABGAP1L RAD18 RAD51B RADIL RAET1E RAI1 RALGAPA2 RAMP3 RAPGEF1 RARRES2 RASA3 RASAL1 RASGEF1B RASGEF1C RASGRF2 RASL10B RAX2 RBBP8NL RBFOX3 RBM20 RBM46 RBP1 RBP2 RCBTB1 RCN3 RCOR1 REC114 RECK REG1A REG1B REP15 RETNLB RFC1 RGCC RGMB RGPD4 RGS5 RGS6 RGS7 RGSL1 RHBDF1 RHOD RHOF RILP RIMBP2 RIN3 RIT2 RNASE10 RNASE2 RNASE3 RNF111 RNF112 RNF130 RNF144A RNF149 RNF17 RNF183 RNF213 RNF215 RNF220 RNLS ROBO1 ROBO2 ROBO4 ROR2 RORA RORC RP1 RPH3AL RPS23 RPS24 RPS6KA2 RRP15 RSPH3 RSPH6A RSPO1 RUFY4 RUNX1 RYR2 RYR3 S100A12 S100A9 SACK1E SACK1F SALL3 SAMD12 SAMD9 SART3 SBF1 SCAF1 SCAND3 SCARA5 SCGB1D1 SCGB1D2 SCGB1D4 SCGB2A1 SCGN SCHIP1 SCML4 SCN7A SCOC SCP2D1 SCUBE1 SDE2 SDK1 SDK2 SDR42E1 SEL1L3 SELP SEMA3A SEMA5A SEMA6A SENP3 SEPTIN9 SERAC1 SERGEF SERINC5 SERP2 SERPINA4 SERPINI2 SERTAD2 SETBP1 SETD1B SETD2 SEZ6L SFMBT2 SFN SFRP2 SFSWAP SFT2D2 SFTPA2 SFXN4 SGCZ SGK1 SH2B3 SH2D1B SH3BGRL2 SH3BP4 SH3GL2 SH3PXD2A SH3PXD2B SH3RF3 SH3TC1 SHANK1 SHANK2 SHANK3 SHC2 SHC4 SHISA6 SHISA7 SHISA9 SHROOM3 SIGLEC5 SIGLECL1 SIK3 SIPA1L1 SIPA1L3 SIRPD SIX1 SIX6 SKI SKOR1 SLAMF6 SLC10A2 SLC12A7 SLC13A4 SLC16A4 SLC16A9 SLC17A1 SLC17A4 SLC1A7 SLC22A11 SLC22A13 SLC22A25 SLC22A3 SLC22A8 SLC24A3 SLC25A10 SLC25A18 SLC25A29 SLC25A41 SLC25A52 SLC28A2 SLC28A3 SLC2A13 SLC2A9 SLC30A10 SLC30A8 SLC34A2 SLC35E4 SLC35F1 SLC35F3 SLC35F4 SLC36A1 SLC37A1 SLC39A8 SLC44A4 SLC45A1 SLC4A1 SLC4A11 SLC4A2 SLC4A5 SLC4A9 SLC52A3 SLC5A1 SLC5A4 SLC5A7 SLC60A1 SLC67A2 SLC6A1 SLC6A11 SLC6A12 SLC6A17 SLC6A18 SLC6A19 SLC6A3 SLC6A7 SLC9D1 SLCO1B3 SLCO6A1 SLIT3 SLITRK5 SLX9 SMAD3 SMAD4 SMIM24 SMPD3 SMYD5 SNCAIP SNED1 SNRNP200 SNTA1 SNTG2 SNX10 SOAT2 SOFU1 SORBS2 SORBS3 SORCS2 SORCS3 SORL1 SOX1 SOX11 SOX15 SOX5 SOX8 SPACA3 SPATA16 SPATA19 SPATA33 SPATS1 SPATS2 SPEF2 SPIDR SPINK13 SPINK7 SPINK9 SPINT3 SPMIP3 SPON1 SPOPL SPRED3 SPSB4 SPTA1 SPTLC3 SQOR SRCIN1 SRL SRRM3 SRRM4 SST SSU72 SSUH2 ST18 ST6GALNAC3 ST8SIA1 ST8SIA2 STAB2 STARD10 STARD7 STAT5A STIM1 STK10 STK17B STK35 STMN1 STOML1 STON2 STOX2 STRA8 STX8 STXBP6 SUFU SUGCT SUGP1 SVBP SVOPL SYCP1 SYNDIG1 SYNGAP1 SYNGR1 SYNJ2 SYT13 SYT17 SYT4 SYT7 SYT8 SYT9 SYTL2 TAAR8 TAB2 TAFA1 TAFA2 TAFA5 TANC2 TANGO2 TANGO6 TAOK3 TAS1R2 TAS2R16 TASOR TBC1D16 TBC1D21 TBC1D22A TBL1XR1 TBX4 TBXT TCEANC2 TCERG1L TCF7L1 TDRD5 TDRD9 TEAD1 TECR TEKT5 TENM2 TENM4 TENT5B TESMIN TESPA1 TEX26 TFAP2A TFCP2L1 TFF2 TFR2 TG TGFB1 TGS1 THSD7A THSD7B TIAM1 TIGIT TIMM44 TIPE3 TKTL2 TLN2 TLR6 TLX1 TLX3 TM4SF1 TM4SF19 TM6SF2 TM9SF3 TMC1 TMCC3 TMCO4 TMED1 TMEM114 TMEM128 TMEM131 TMEM132C TMEM132D TMEM132E TMEM144 TMEM154 TMEM182 TMEM200A TMEM200C TMEM201 TMEM225 TMEM233 TMEM245 TMEM252 TMTC1 TNFAIP2 TNFAIP3 TNFAIP8 TNFRSF19 TNFRSF1A TNIP1 TNR TNRC6A TNS1 TNXB TOB2 TOGARAM2 TOLLIP TOR3A TOR4A TPCN2 TPH1 TPH2 TPP1 TPPP TPPP2 TPRX1 TPSG1 TRAF3IP3 TRAM2 TRANK1 TRAT1 TRDN TRERF1 TRIL TRIM26 TRIM27 TRIM29 TRIM31 TRIM35 TRIM42 TRIM71 TRIM75 TRIML2 TRIO TRPM1 TRPM2 TRPM4 TRPM5 TRPM8 TRPV6 TRRAP TSBP1 TSHZ2 TSNARE1 TSPAN10 TSPAN12 TSPAN18 TSPAN5 TTBK1 TTBK2 TTC22 TTC39A TTC7B TTC9B TTF2 TTLL11 TTLL2 TTLL8 TTYH3 TUBGCP2 TXN2 TYK2 TYRP1 UACA UBD UBE2O UBE2QL1 UBR1 UBR4 UBTFL1 UCHL1 UGT2B15 UGT2B7 UGT3A1 ULK1 UMPS UNC13A UNC13C UNC5C UNC5D UPF1 USP29 USP36 USP40 USP43 USP44 USP6 UST VARS1 VAT1L VAX2 VGLL3 VIPR1 VIPR2 VNN2 VPS18 VPS26C VPS37B VPS52 VSTM2A VSTM2B VTI1A VWA2 VWA3A VWA3B VWC2 WASHC4 WDFY3 WDFY4 WDR20 WDR49 WDR72 WDR97 WFDC1 WFDC2 WFDC6 WFIKKN2 WHAMM WIPF3 WNK2 WNT3 WNT5A WNT7A WNT7B WSCD1 WSCD2 WWOX XIRP1 XKR4 XKR6 XPO4 XRRA1 XXYLT1 YJEFN3 YJU2B YPEL2 ZBTB12 ZBTB17 ZBTB41 ZBTB44 ZBTB46 ZBTB47 ZBTB7C ZC3H11A ZC3H12A ZCCHC14 ZDHHC11 ZFAND3 ZFPM1 ZFR2 ZFTA ZFYVE21 ZFYVE28 ZHX2 ZIC2 ZIK1 ZIM3 ZMIZ1 ZMIZ2 ZMYM6 ZNF169 ZNF177 ZNF22 ZNF229 ZNF267 ZNF287 ZNF311 ZNF335 ZNF362 ZNF385B ZNF391 ZNF423 ZNF454 ZNF474 ZNF536 ZNF549 ZNF598 ZNF608 ZNF629 ZNF648 ZNF681 ZNF709 ZNF713 ZNF735 ZNF827 ZNF831 ZNF835 ZNF853 ZNF90 ZNRF1 ZSCAN1 ZZEF1

Column: 43856_2025_739_MOESM9_ESM.csv--UCSC_RefGene_Name
Genes (620): AATF ABCC8 ABHD6 ABTB2 ACADL ACTL6B ADAMTS15 ADAMTS17 ADAMTS18 ADAMTS5 ADARB2 ADCY4 ADCY8 ADGRA2 ADM ADRA2A AHR AJUBA ALDH1L1 ALOX15 ALOX5 ALX3 ALX4 ANKRD35 ANKRD9 APBB1IP ARHGAP20 ARID5B ASCL1 ASCL2 ASIC2 ATAD3B ATOH1 ATOH8 ATP1B3 BARHL2 BARX2 BHMT BMP3 BMP6 BMP8A BRINP2 BRINP3 BTG2 C14orf132 C1orf115 CA3 CACNB3 CBLN1 CBLN4 CBR3 CBX4 CBX8 CCBE1 CCDC170 CCN2 CD8A CDH13 CDH6 CDK5R2 CDT1 CDX2 CEBPD CELF3 CEMIP CFTR CH25H CHN2 CHODL CIART CLEC14A CLIC6 CLSTN2 CNTNAP5 COL19A1 COL9A2 COLEC12 COLGALT2 COMMD3 COMP COX6B2 CRABP1 CREG2 CRIP1 CRLF1 CRMP1 CRTAC1 CSMD1 CTCF CTNND2 CXCL1 CXCL14 CYFIP1 CYP1B1 CYP26B1 CYP2J2 CYP4X1 DBX2 DCC DGCR6 DGKI DHH DKK1 DLL4 DLX2 DLX3 DLX4 DLX5 DMRT1 DMRT3 DNER DOK6 DPF3 DPP6 DPY19L2 DPYSL5 DRD4 DRD5 DSCAML1 DUSP4 E2F4 EEF2 EGR2 EGR3 ELAVL2 ELOVL3 EML5 EMX1 EN1 ENTPD3 EOMES EPAS1 EPHA4 EPHB1 EPHB3 EPS8 ERO1B ESAM ESPN ETV7 EVA1C F2R FAM43B FAM78A FBLN5 FBXO39 FERD3L FFAR4 FGF10 FGF3 FGF9 FIGLA FLI1 FLRT2 FLT3 FNDC1 FOS FOXA1 FOXC1 FOXD3 FOXF2 FOXJ1 FOXQ1 FRAT1 FUCA1 FUCA2 FUT4 FUT9 FXYD7 FZD1 FZD8 GABRA4 GABRG3 GADD45G GALNT18 GALR2 GATA4 GATA5 GATA6 GBX2 GCC1 GCM2 GDA GDF6 GDF7 GDNF GGN GHR GIPC2 GJB2 GPC5 GPD1L GPR12 GPR150 GPR26 GPR6 GPR83 GRHL3 GRID1 GRIN2B GRIN2D GRIN3A GRK3 GRM3 GRM6 GSC GSTA4 GUCY1A2 GUCY2D H1-0 H2AC16 H2AX H3C10 H3C11 H3C12 H3C2 H3C3 H4C1 H4C11 H4C12 H4C16 H4C2 H4C3 H4C4 H4C5 H4C6 H4C8 HAND1 HBA1 HCN4 HES2 HES3 HES5 HHEX HHIP HLA-A HLA-B HLA-C HMX2 HMX3 HOXA13 HOXA2 HOXA6 HOXA7 HOXA9 HOXB13 HOXB2 HOXB7 HOXB8 HOXC11 HOXC12 HOXC13 HOXC8 HOXC9 HOXD1 HOXD11 HOXD12 HOXD3 HOXD4 HOXD8 HOXD9 HPCAL4 HRK HS3ST2 HS3ST3B1 HS3ST4 HS6ST3 HSPA1B HSPA4L HSPA6 HTR1A HTR1B HTR1E HTR6 HTRA3 HTRA4 ICAM5 IGFBP1 IGFBP5 IGFBP7 IGSF21 IHH IL17D INA INSM2 IRF4 IRX1 IRX4 IRX5 ISL1 ISL2 ITGA11 ITPKA ITPKB JUN KAZALD1 KCNA1 KCNA3 KCNA5 KCNF1 KCNH3 KCNIP4 KCNJ10 KCNJ2 KCNJ3 KCNJ4 KCNJ5 KCNJ6 KCNK12 KCNK13 KCNQ1 KCNQ3 KCNS2 KCNS3 KCNV1 KCTD3 KL KLF14 KLF4 KLHDC1 KLHL14 KY LAMP5 LBH LETM2 LGALS3 LGI3 LGR5 LHX2 LHX4 LHX5 LHX8 LIPG LMO1 LMOD1 LMX1B LOX LPL LRAT LRATD1 LRBA LRFN5 LRP2 LRRC3B LRRC47 MAGI2 MAN1C1 MAP3K5 MAPK11 MAPK4 MAPK8IP2 MCOLN3 MEOX2 MESP1 METRNL MICB MLLT3 MOXD1 MPHOSPH6 MSC MSX1 MSX2 MT1A MT1X MT3 MYOD1 NEFH NEFL NEURL1 NEUROD1 NEUROD2 NEUROG1 NEUROG2 NEUROG3 NFIA NGB NGFR NID2 NKD1 NKX2-2 NKX2-3 NKX2-8 NKX3-1 NKX6-1 NOG NOL4 NPAS2 NPHS2 NPNT NPPC NPR1 NPR3 NPY1R NPY5R NR2E1 NR2F2 NRG1 NRIP3 NRN1 NTN1 NTN4 NTNG2 NXPH4 OCA2 OGFRL1 OLFML2B OLIG1 OLIG2 OLIG3 ONECUT1 OPRK1 OSBP2 OSR1 OTOP3 OTP OTX1 OTX2 OVOL1 PADI2 PAPPA PAQR5 PARP8 PAX1 PAX6 PAX9 PCDH17 PCGF5 PCSK9 PDE1B PDGFRA PGR PHOX2A PHOX2B PIGV PIP5K1B PITX3 PKNOX2 PLLP PLXNA2 PLXND1 PNRC2 PODN POU3F1 POU4F1 POU4F3 PPM1E PPP1R14C PRDM13 PRDM14 PRKAG2 PRKCE PRKCH PRKG1 PRSS12 PTF1A PTGDR PTGER2 PTGER4 RAB11FIP3 RAB31 RAB32 RAB40B RAB6C RAMP1 RARA RASEF RASGEF1C RASGRF2 RAX RBP4 RBP7 RCSD1 RFX4 RGS10 RGS6 RHOB RIN3 RIPOR1 RNF152 RNF2 ROBO3 RORB RPS6KA2 RSL1D1 RTBDN RYR3 SAMD11 SATB2 SCIN SCNN1G SDC2 SECTM1 SEMA4F SFRP1 SFRP4 SFRP5 SFT2D2 SH3GL2 SHH SHQ1 SIDT1 SIM1 SIX1 SIX2 SIX3 SIX5 SIX6 SLC10A4 SLC12A5 SLC16A11 SLC17A6 SLC17A7 SLC1A2 SLC30A10 SLC30A3 SLC32A1 SLC35D3 SLC40A1 SLC5A5 SLC6A1 SLC6A11 SLC6A2 SLC6A3 SLC6A5 SLC9A2 SLC9A3 SLCO4A1 SLCO5A1 SLIT1 SLIT2 SLIT3 SLITRK1 SLITRK3 SLITRK5 SMPD3 SNCAIP SNTB1 SORCS3 SOWAHA SOX1 SOX14 SOX17 SOX21 SOX5 SOX8 SOX9 SPATA18 SQOR SRD5A2 SSTR1 SSTR2 ST3GAL6 ST8SIA1 ST8SIA2 ST8SIA5 STC2 STEAP4 STK17A STK32B STMN2 SYT6 TAL1 TBL3 TBR1 TBX2 TBX21 TBXT TCEA3 TCF15 TENT5C TFAP2C TFAP2E THBD TIGD3 TLE2 TLL1 TLL2 TLX2 TLX3 TMEFF2 TMEM26 TMEM65 TNFRSF11A TNFRSF1B TP73 TRIM28 TRMO TRPA1 TRPC6 TTLL7 TTPA TUBA8 TWIST1 UAP1L1 UCP1 ULBP1 ULBP2 UNC5B UNC5C USP3 VAX2 VGF WASL WNT1 WNT10A WNT10B WNT11 WNT3 WNT6 WNT7A WRAP73 XYLT1 YAF2 ZAR1 ZBTB7A ZCCHC2 ZFYVE28 ZIC1 ZNF287 ZNF335
